Gene lists read by software from the paper's tables and supplementary files (Rummagene). Names were converted to human gene symbols, whatever the organism studied; row order is not kept.

Genes (499): ABCC9, ABHD1, ABLIM3, ACLY, ACOT7, ACP2, ACSF2, ACVR2B, ADAMTS18, ADAMTS9, ADAMTSL5, ADCY6, ADIPOQ, ADORA2B, ADSS1, AGPAT4, AKAP19, AKAP7, AKR1B1, ANK2, ANKRD22, ANO8, ANTXR2, AOC3, AP1AR, AP3B2, ARHGAP24, ARHGEF7, ARID3A, ARL10, ARSJ, ASB14, ASPG, ATMIN, ATP10D, ATP1A1, ATP1B1, ATP1B4, BAIAP2L1, BCL2L14, BICD2, BMERB1, BMP7, BSN, BSPRY, BTBD17, C1QTNF7, C1orf198, C1orf210, C5, C7, CA8, CACNA1C, CACNA2D1, CACNA2D2, CALHM5, CAMK1G, CAMK2G, CAMK2N1, CAMKK2, CAP2, CAPN3, CARD10, CARD19, CASP6, CCDC57, CCDC88B, CCL19, CCR9, CCSER2, CDH1, CDH13, CELF2, CELSR1, CFAP45, CGN, CHAC1, CILP, CITED4, CLCN1, CLDN1, CLDN2, CLMN, CLSTN2, CMKLR2, CMTM7, CMYA5, CNR1, COL13A1, COL19A1, COL21A1, COL4A4, COL8A1, COL8A2, COL9A3, COLEC10, CORO2A, CP, CPED1, CPS1, CTSV, CYP17A1, CYP3A4, CYP51A1, CYTH3, DACT2, DAP, DCDC2, DENND2D, DENND4A, DERL3, DES, DHFR, DHRS3, DKK3, DLG2, DNAH7, DNAJC25, DNAL1, DPYS, DPYSL3, DST, DTNA, DTX4, DYSF, EAF2, EDARADD, EDNRA, EFCAB14, EFNA5, EGFR, ELF3, ELFN1, ELL2, EMG1, ENO4, ENTPD8, ENTREP2, EPB41L1, EPB41L3, EPHA5, ESR1, ETV1, EXOC3L1, EXOC6B, EXTL1, F10, F7, FABP3, FAM107A, FAM177A1, FAM78A, FBP1, FBXO32, FCHSD1, FERMT1, FGFBP2, FGFR3, FHL3, FILIP1, FKBP11, FNDC7, FXYD6, FZD3, FZD4, GABARAPL1, GABBR2, GALNT7, GASK1B, GATA6, GBGT1, GCNT7, GJA5, GJA8, GK5, GLI1, GNE, GPD1L, GPRC5C, GPSM1, GPT2, GSTA2, GSTA4, GUCY1B1, H6PD, HDAC9, HECTD2, HENMT1, HK1, HMCES, HMGA2, HOOK1, HPRT1, HPX, HSPB8, HYAL1, IDE, IDI2, IL1R1, IL20RA, IL22RA2, IMPA2, INKA2, INSRR, INSYN2A, IQGAP2, IRF6, ITGA5, ITGA7, ITPR3, KCNJ2, KCNK4, KCNMA1, KCNQ1, KCTD14, KCTD17, KIAA0930, KIFC2, KITLG, KLHL4, KRT18, KRT8, KRTCAP3, LAMA2, LIMK1, LMBR1L, LMCD1, LPAR4, LRATD1, LRRC43, LRRC46, LRRC59, LRRC75A, LRRC8D, LSMEM1, LSS, MAD2L1BP, MAF1, MAFF, MAL2, MAP3K15, MAP3K21, MAP3K4, MAP7, MAP7D1, MBNL1, MCAM, MCOLN2, MCUB, ME1, ME3, MEF2A, MEF2C, MEIS1, MFN2, MFSD2A, MICAL2, MICAL3, MITF, MLXIPL, MMP11, MOB3B, MOGAT1, MORN3, MPND, MSMO1, MSRB3, MTCP1, MUSTN1, MUTYH, MVD, MYL4, MYL9, MYLIP, MYO10, MYOCD, MYORG, NAALAD2, NAALADL2, NADK, NALF2, NARF, NBEA, NCALD, NDRG4, NEBL, NEK3, NES, NEXN, NHERF1, NHS, NHSL1, NOX4, NOXA1, NPAS2, NSDHL, NTNG1, NUAK1, NUDT15, ODAD4, OGFOD3, OXCT1, OXTR, P2RX4, P2RY2, PAFAH2, PALLD, PALM2AKAP2, PAM, PAQR5, PAQR8, PAWR, PDE1B, PDE3A, PDGFC, PDK1, PDLIM5, PDLIM7, PEX11G, PGGHG, PGM2, PGM5, PI16, PIK3AP1, PIK3C2B, PIK3R6, PKIG, PLAAT1, PLCH2, PLEKHJ1, PLXDC1, PNKD, PPARD, PPM1E, PPM1K, PPM1M, PPP1R9A, PPP2R3A, PRKAR1B, PROM1, PRRG4, PRSS35, PRUNE2, PTPRS, PYGL, RAB11FIP4, RAB12, RAB17, RAD51B, RASA3, RASGEF1B, RASGRF1, RASSF7, RBFOX2, RBM47, RCBTB1, RCSD1, RDH10, REM1, RGMA, RGS5, RHOQ, RHOU, RHPN2, RILPL1, RNASEL, RNF128, RNF130, RNF208, RORA, RPIA, RTN4, S100A1, SBK1, SCD, SCN4B, SCUBE3, SDR42E1, SEC14L2, SEC61A1, SEC61B, SEMA3C, SEMA4D, SEMA4G, SEMA6B, SERPINF2, SERTAD4, SESN3, SGCA, SGCB, SGCD, SGPP2, SGSH, SH2D6, SH3TC1, SH3TC2, SHANK3, SHISA4, SHROOM1, SHTN1, SLC16A7, SLC17A5, SLC17A9, SLC1A6, SLC22A23, SLC25A12, SLC25A25, SLC2A1, SLC39A11, SLC39A13, SLC41A2, SLC47A2, SLC4A10, SLC4A4, SLC6A6, SLC8A1, SLC9A7, SLC9B2, SLCO1B1, SMIM3, SMPD3, SMTN, SNTA1, SNX5, SOBP, SOWAHA, SPAG17, SPEG, SPINT1, SPNS2, SPON2, SRD5A1, SSPN, ST14, ST6GALNAC6, STC1, STEAP1, STYK1, SUCLA2, SVIL, TACC2, TAFA3, TANC1, TATDN3, TBXAS1, TCIRG1, TDRD1, TEAD3, TESK1, TEX2, TFCP2L1, TGM4, TICAM1, TJP3, TLE1, TLL2, TMC5, TMEM106B, TMEM132B, TMEM132E, TMEM150C, TMEM243, TMEM51, TMEM65, TMEM74, TMEM98, TMSB15B, TOX3, TP53TG5, TPBGL, TRAF4, TRAK2, TRANK1, TRIB1, TSPAN13, TSPAN7, TTLL7, TVP23A, UGT8, UNC13B, UPP1, USP24, USP54, VAV2, VAV3, VCL, VCPKMT, VKORC1, VWCE, WASF1, WDR64, WNK2, XDH, ZBTB47, ZC3HAV1, ZDHHC2, ZMAT4, ZNF462, ZNF521
Column: mmc8.xlsx-TBC-Unnamed_19

Genes (425): ABCC8, ABHD2, ACAA2, ACAD8, ACAD9, ACADL, ACADS, ACADSB, ACO2, ACOT11, ACTG2, ACYP2, ADAM12, ADCY7, ADI1, AIFM1, ALDH3B2, ALDH4A1, ALDH6A1, ANKH, ARAP2, ARHGAP33, ASAP3, ASB5, ATAD3B, ATP5F1B, ATP5F1C, ATP5F1D, ATP5F1E, ATP5IF1, ATP5MC1, ATP5MC2, ATP5MC3, ATP5ME, ATP5MF, ATP5MG, ATP5MJ, ATP5MK, ATP5PB, ATP5PD, ATP5PF, ATP5PO, ATP6V1C2, B3GNT5, BCAT1, BCHE, BCKDHA, BCKDHB, BEAN1, BMP2, BMPR1B, BRSK1, C1QBP, CAND2, CCDC125, CD59, CDKL2, CFAP91, CFL2, CHCHD10, CHCHD2, CHRNA10, CISD1, CLIP4, CLN6, CLYBL, CNN2, COL7A1, COQ10B, COQ3, COQ7, COQ8A, COQ9, COX11, COX4I1, COX5A, COX5B, COX6A1, COX6C, COX7B, COX7C, COXFA4, CPLX2, CPT2, CS, CSGALNACT1, CSRP2, CSTA, CTSA, CXCR1, CXCR4, CYCS, CYP26B1, CYSLTR1, DBT, DCAF6, DDTL, DENND5B, DEPTOR, DERA, DEXI, DGLUCY, DHTKD1, DLAT, DLD, DLST, DNAAF4, DNAJC28, DNASE1L2, DOCK8, DOK4, ECH1, ECHDC1, ECHDC3, ECHS1, ECI1, EEF2K, ENO1, ENPP1, ENTPD1, ERMN, ESRRG, ETFA, ETFDH, ETFRF1, EXOC3L1, FAM110B, FAM162A, FAM81A, FBP2, FGFR3, FH, FJX1, FLVCR2, FRRS1L, FSD2, GADL1, GAPDH, GATD3, GCK, GDPD5, GFM1, GHITM, GLIS1, GLRX5, GMPR2, GNPAT, GOT1, GOT2, GPAM, GPI, GPR137B, GPR141, GPR183, GPR4, GPRIN2, GRSF1, GRTP1, GSTK1, H2AJ, HADH, HADHA, HADHB, HAND2, HDHD5, HIBADH, HIBCH, HINT1, HINT2, HINT3, HOMER2, HOXA4, HSCB, HTR1B, IDH2, IDH3B, IMMP1L, IMMT, IPCEF1, IVD, JHY, JPH1, KALRN, KCNE3, KCNG2, KCNK5, KCNN1, KLF15, KLF5, KYAT3, LACTB2, LAMP3, LAP3, LDB3, LDHB, LDHD, LHPP, LMNB1, LRPPRC, LRRC1, LRRC39, LRRFIP2, MAP3K20, MAPKAPK2, MARCKS, MATN3, MCCC1, MCCC2, MCEE, MCRIP2, MDH1, MDH2, MED29, METAP1D, MFN1, MGARP, MGAT4C, MGST3, MICOS13, MIMS1, MIPEP, MMUT, MPC1L, MPC2, MPP1, MRPL2, MRPL3, MRPL37, MRPL39, MRPS22, MRPS27, MRPS35, MRPS9, MRS2, MT-ATP6, MT-ATP8, MT-CO1, MT-CO2, MT-CO3, MT-CYB, MT-ND1, MT-ND2, MT-ND3, MT-ND4, MT-ND4L, MT-ND5, MT-ND6, MTHFD1L, MTRFR, MTUS1, MTX2, MYADML2, NAV2, NDFIP1, NDST4, NDUFA1, NDUFA10, NDUFA11, NDUFA12, NDUFA13, NDUFA2, NDUFA5, NDUFA6, NDUFA8, NDUFA9, NDUFAB1, NDUFB10, NDUFB2, NDUFB3, NDUFB4, NDUFB5, NDUFB6, NDUFB8, NDUFB9, NDUFC2, NDUFS1, NDUFS2, NDUFS3, NDUFS4, NDUFS5, NDUFS6, NDUFS7, NDUFS8, NDUFV1, NDUFV2, NEURL1, NFKBIE, NIM1K, NIPAL1, NIPSNAP2, NKD1, NNT, NOTUM, NRAP, NRSN1, OGDH, ORC6, P2RX1, PAK1, PAOX, PARP8, PCCA, PDE4C, PDHA2, PDHB, PDK3, PGAM1, PHB2, PHKA2, PHYH, PIGBOS1, PLA2G4B, PLEKHA2, PLEKHA7, PLXNB3, POLR2L, PPARGC1A, PPIF, PPIP5K2, PPM1J, PPP1R3C, PRCP, PRDM1, PRDX3, PRKN, PRNP, PROX1, PTCH2, PTCHD3, PTGER2, PTGER4, PTGES2, PTPRK, RAB39A, RAB3IP, RAB44, RASGEF1A, RETREG1, RGS10, RGS14, RHOBTB3, RIMBP2, RIPK2, RMI2, RPP25, RUNX1, RUNX3, SAMD4A, SAR1B, SCUBE2, SDC4, SDHA, SDHB, SELE, SEMA3A, SETBP1, SFMBT2, SH2D4A, SIRT4, SIRT5, SKIDA1, SLC19A2, SLC1A1, SLC25A3, SLC25A30, SLC25A34, SLC25A5, SLC27A6, SLC37A1, SLC41A3, SLC44A5, SLC9A9, SMIM8, SMOC2, SOD2, SORBS2, SPATA4, SPMIP2, SPNS3, SRCIN1, ST3GAL3, ST7, STAMBPL1, SUCLG1, SYTL1, TARS1, TCAIM, TEX30, THAP10, THSD7B, TIFA, TIMM10, TIMM21, TLCD4, TLR5, TMEM109, TMEM141, TMEM161A, TMEM242, TMEM82, TNFRSF6B, TNFSF11, TOMM6, TOX, TOX2, TPD52, TPI1, TPPP, TRPM7, TSTD1, TWNK, UGP2, UQCC5, UQCR10, UQCR11, UQCRB, UQCRC1, UQCRC2, UQCRFS1, UQCRHL, UQCRQ, USP2, VDAC2, VDR, VWA8
Column: mmc8.xlsx-RMC-Table_S5_List_of_genes_in_the_WGCNA_modules

Genes (738): A2ML1, ABCD4, ABI3BP, ABL1, ACAP3, ACBD4, ACMSD, ACOT8, ACSBG1, ACTN1, ADAM22, ADAM33, ADAMTS10, ADAMTS12, ADAMTS14, ADAMTS19, ADAMTS2, ADAMTS7, ADCY2, ADGRA2, ADGRD2, ADGRF4, ADRA2A, AEBP1, AFAP1, AGL, AGTR2, AHNAK2, AK3, ALDH1A3, ALDH5A1, AMER3, AMOT, AMOTL1, ANGPT2, ANKRD13B, ANKRD13D, ANKRD29, ANKS1B, ANO1, ANO10, ANTXR1, ANTXRL, ANXA8L1, APBB1, APCDD1L, AQP1, ARF5, ARHGAP20, ARHGAP28, ARHGAP6, ARHGDIG, ARK2C, ARNT2, ARPP21, ARSI, ASAP1, ASPHD1, ASXL3, ATP10A, ATP2C2, ATRNL1, AXDND1, B3GNT9, BBS9, BCAS1, BCL2L10, BCL2L15, BDKRB1, BICC1, BICD1, BIN1, BNC2, BOC, BOD1, BPGM, BTBD19, C1QTNF2, C1QTNF4, C1QTNF5, C1QTNF6, C1orf116, C1orf159, C1orf216, C20orf96, CAB39L, CACHD1, CADPS, CADPS2, CALD1, CALHM2, CAPG, CAPN5, CAPN6, CARHSP1, CARMIL1, CBFA2T2, CBFB, CBX7, CBY1, CC2D2A, CCDC102A, CCDC3, CCDC88A, CCN4, CD200, CD276, CD82, CD99, CDH11, CDH4, CDKN1C, CDO1, CDON, CDR2L, CEP15, CEP170, CEP41, CERCAM, CERS4, CERS6, CFAP100, CFAP263, CFAP54, CHAD, CHCHD6, CHDH, CHPT1, CHRDL1, CHRM3, CHST11, CHST12, CHST3, CHSY3, CIBAR1, CILP, CLDN11, CLIC3, CLIP2, CLMP, CLU, CLUH, CNKSR1, CNOT12, CNPPD1, CNTN4, CNTNAP1, CNTNAP2, COL16A1, COL1A1, COL1A2, COL21A1, COL27A1, COL3A1, COL4A5, COL4A6, COL5A1, COL5A2, COL6A1, COL6A2, COL6A3, COL8A2, COMT, CORO2B, CPAMD8, CPE, CPXM1, CRAT, CREB3L1, CRISPLD2, CRMP1, CRYZ, CSMD2, CSTPP1, CTNNA2, CTNNAL1, CTSK, CTTNBP2, CYBRD1, CYFIP2, CYP26C1, CYP27A1, CYP4V2, D2HGDH, DAB2, DACT1, DBN1, DCHS1, DCN, DDAH1, DDC, DDR1, DDX60, DENND2C, DGAT2, DGKG, DISC1, DLL4, DNAJC12, DNAJC5G, DPP10, DPY19L1, DPYSL3, DSEL, DTL, DZIP1, ECM2, EDF1, EDN1, EDN2, EDN3, EFEMP1, EFNA5, EFNB1, EGLN3, EGR3, EIF4E3, ELAPOR1, ELN, EMCN, EML1, EMP1, ENC1, EPB41L4B, EPDR1, EPHA3, EPHB6, EPN3, EPS8, ESM1, ESPN, ETV4, EVC, EVC2, F13A1, F3, FABP1, FAHD1, FAM13C, FAM180B, FAM184A, FAM43A, FAP, FAT1, FAT4, FAXDC2, FBLN2, FBLN7, FBXL22, FBXL7, FBXO5, FDPS, FGD5, FGF2, FGF9, FGFR1, FGGY, FHIP1A, FHL5, FIBIN, FKBP10, FKBP7, FLNB, FLRT2, FLRT3, FMN1, FOS, FOSL2, FOXRED1, FREM2, FURIN, FUT8, FZD1, GALNT14, GALNT16, GANC, GAS1, GAS6, GBE1, GCAT, GCDH, GCG, GCM1, GDA, GEM, GFPT2, GFRA4, GIPC2, GJC2, GLI2, GLI3, GLIPR2, GLUD2, GNB5, GNG10, GNPNAT1, GPAT2, GPAT3, GPD2, GPR137C, GPR153, GPR161, GPR162, GPR27, GPR63, GPRC5A, GPX8, GRHPR, GRIN3A, GRIP2, GRPEL1, GSDME, GULP1, GXYLT2, HABP4, HAGH, HAS2, HASPIN, HCN2, HDGFL3, HDX, HECW2, HES1, HEYL, HGF, HIP1, HIPK2, HMGCR, HMGN1, HOXA2, HOXA3, HOXA7, HOXB2, HOXB3, HOXB5, HPDL, HSF2BP, HSPA12A, HTR2A, HTR2B, HTR6, HTRA1, HTRA3, HVCN1, ID4, IER5L, IFI6, IFT81, IGSF10, IGSF21, IGSF3, IL17RD, IL23R, IL34, INPP5F, IQGAP3, IRAG1, IRF2, IRF9, ISLR, ISM2, ISYNA1, ITGA11, ITGA8, ITGB4, ITPR1, JAM2, JAZF1, KATNBL1, KCNA6, KCNB1, KCNE4, KCNJ5, KCNMB4, KCNQ4, KDELR3, KGD4, KIAA0319L, KIAA0513, KIAA1614, KIF25, KIFAP3, KIRREL1, KIT, KLF7, L3MBTL4, LAMA3, LAMP5, LARGE1, LDAF1, LHFPL1, LHFPL5, LIMA1, LINGO3, LOXL2, LPAR2, LPCAT2, LRATD2, LRIG3, LRP8, LRRC49, LRRC4C, LRRK1, LRRN4, LSAMP, LUM, LURAP1, LZTS2, MADCAM1, MAGI2, MAML2, MAOB, MAP1A, MAP1B, MAP1LC3A, MAP2, MAP3K12, MASP1, MATN2, MBOAT1, METRNL, MEX3B, MGAT3, MIA2, MINDY4, MMACHC, MMP16, MMP2, MND1, MOBP, MOCOS, MPDZ, MPPED1, MPPED2, MPST, MRC2, MREG, MRPS16, MTSS2, MXRA7, MXRA8, MYCN, MYH11, MYO1E, MYO3B, MYO9A, MYOZ3, N4BP2L1, NANOS1, NAV3, NBL1, NCS1, NECAB2, NECTIN3, NETO2, NEURL1B, NFIX, NHEJ1, NIBAN1, NICOL1, NIN, NIT1, NIT2, NPAS3, NPTX2, NRP2, NRROS, NSD2, NT5C1B, NTF3, NTN3, NTNG2, NTRK3, OGN, OLFM2, OLFM3, OLFML1, OPCML, OPHN1, OPN3, ORMDL1, OSBPL5, OSR1, OXTR, P2RY1, P2RY2, P4HA2, PACRG, PALD1, PAMR1, PARD3B, PARK7, PASD1, PATZ1, PCDH8, PCSK5, PCYT2, PDE10A, PDE1A, PDE6D, PDE7A, PDGFRA, PDGFRB, PDHX, PDLIM3, PDLIM4, PDPN, PDZRN3, PGR, PHEX, PHLDA1, PHOSPHO1, PICALM, PIEZO2, PITPNM2, PKD2, PKIB, PKN3, PLA2G12A, PLCD1, PLEKHB2, PLEKHF1, PLEKHG1, PLEKHG4, PLEKHH2, PLTP, PLXNA4, PMEPA1, PODN, POLR3G, POMGNT2, POSTN, PPFIA4, PPIC, PPL, PPP4R4, PRAG1, PRAP1, PRDM4, PRDM5, PRELP, PREX2, PRICKLE1, PRICKLE2, PRR16, PRRG3, PTDSS1, PTGFRN, PTPN21, PTPRN, PTTG1IP, RAB15, RAB23, RAB25, RAB34, RAB3B, RAI14, RASL11B, RCN1, REEP5, REPS2, RERG, RERGL, RFTN2, RFX3, RGL1, RGL4, RGN, RGS11, RHOBTB2, RIMKLB, RMDN1, RND2, RND3, RNF122, ROBO1, RPL3L, RPS27L, RSPO1, RTN4RL2, RUBCNL, RUNX2, RXFP1, RXFP2, S100A6, SAMD14, SCARA3, SCARF2, SCN9A, SDCBP, SDK1, SEPSECS, SEPTIN11, SEPTIN8, SERPINE2, SERPINH1, SERPINI1, SGCE, SH3BGRL, SH3GL3, SH3PXD2A, SH3RF3, SHC4, SHKBP1, SINHCAF, SIPA1L1, SIRT3, SKI, SLC22A1, SLC22A13, SLC24A3, SLC25A15, SLC25A21, SLC25A25, SLC38A3, SLC3A1, SLC4A11, SLC51A, SLC51B, SLC75A1, SLIT2, SLIT3, SMIM20, SMURF2, SNAI2, SNAP91, SNCG, SNX22, SOAT1, SOCS4, SORCS1, SORCS2, SOX11, SOX17, SPAG16, SPARC, SPDYA, SPINK5, SPON2, SPSB1, SPTSSA, SRD5A3, SRPX, ST3GAL1, ST8SIA1, STAM, STARD4, STBD1, STC1, STC2, STEAP3, STON1, STOX2, STXBP4, SUGCT, SUSD4, SYNJ2, SYT11, SYT15, SYT7, TAGLN, TANC2, TAPT1, TBKBP1, TCF21, TCF7L1, TEC, TECTA, TENM3, TENM4, TES, TFPI, TFPI2, TGFB2, TGFB3, THBS2, THEM4, THSD7A, TIAM2, TIPE3, TLCD2, TLL1, TMCC3, TMEFF2, TMEM100, TMEM164, TMEM170B, TMEM221, TMEM45B, TMEM61, TMEM63C, TMEM67, TNC, TNFSF15, TNNT3, TRAF1, TREM2, TRIM45, TRPT1, TSHZ2, TSHZ3, TSPAN17, TST, TTC28, TTLL1, TUBB2A, TUBB2B, TUBB6, TWIST2, TXNDC5, UBXN2B, UNC13C, VANGL2, VASH2, VEGFD, VIP, VOPP1, VSTM2B, VSTM4, VWC2L, WBP1L, WDPCP, WDR47, WLS, WNT11, WNT16, WNT9A, WT1, XBP1, ZC2HC1A, ZDHHC1, ZFHX4, ZNF385D, ZNF469, ZNF488, ZNF503, ZNF703, ZPR1
Column: mmc8.xlsx-RMC-Unnamed_1

Genes (535): ABCC4, ACR, ACSL6, ADA, ADA2, ADAMTS5, ADAR, ADD2, ADRB1, AFF4, AGBL2, AGO2, AK2, ALG11, AMER2, AMFR, AMMECR1, ANK1, ANKRD12, ANKRD2, AOC3, AP3M2, APAF1, APBB1IP, APLN, APLNR, ARHGEF10L, ARL16, ARL5B, ARRDC2, ASCL2, ASH1L, ASXL2, ATG2A, ATOSB, ATP6V1C1, ATP7A, ATRX, B2M, B3GALT9, BACH1, BAG5, BAZ2A, BCL2L1, BEND5, BIRC2, BLTP1, BMP4, BMPR1A, BOD1L1, BRAT1, BRD2, BRD3, BRWD3, C2CD2L, C2orf42, C5orf24, CA13, CA2, CALCA, CASP10, CBFA2T3, CCDC117, CCDC166, CCDC28A, CCL20, CCNL1, CCR7, CD247, CD55, CDK13, CDYL2, CELF3, CEP162, CEP350, CETP, CHADL, CHD2, CHST2, CISH, CLEC16A, CLK1, CMC4, CMPK2, CMTM4, CNNM1, COL14A1, COLEC11, CPEB4, CPN2, CR1, CRAMP1, CREBBP, CREBRF, CREG1, CRYBB3, CRYGN, CTSG, CUEDC1, CYB561A3, DAGLA, DBR1, DCAF1, DCLK2, DCUN1D2, DCUN1D3, DDI2, DENND5A, DFFB, DGCR8, DGKK, DIPK2A, DMTN, DMXL1, DNAH17, DNAJB2, DND1, DOT1L, DRC4, DTX3L, DYRK1A, E4F1, ECD, EDA2R, EDEM1, EDRF1, EFCAB12, EIF2AK2, EIF2AK4, ELP6, EMILIN1, EML6, ENTPD5, EP300, EPB41, EPB42, EPSTI1, EVPL, EXTL3, F2RL3, FAM117A, FAM124B, FAM161A, FAM162B, FAM168B, FAM8A1, FAT2, FBXO3, FBXO48, FER1L6, FOXG1, FOXN3, FRMD7, FRRS1, FRS2, FRYL, FSCN1, FXR1, G6PC2, GAB3, GABRR1, GALNT11, GALNT6, GALR3, GATA3, GBP7, GCC2, GCLC, GFI1B, GFOD1, GHRL, GIMAP6, GIMAP8, GJA1, GLE1, GMCL1, GMEB2, GNB3, GOLPH3L, GP5, GP9, GPCPD1, GPR155, GPR156, GPR52, GPRC5B, GPX1, GRIK4, GSDMA, H1-0, HAGHL, HBA1, HBE1, HDC, HECW1, HELZ, HELZ2, HERC1, HERC2, HEXIM1, HHLA2, HIPK1, HIVEP2, HMCES, HMGA2, HNRNPH1, HORMAD1, HPS5, HRH4, HTT, HYCC2, HYDIN, IFIH1, IFIT5, IGDCC3, IGF2, IKZF5, ILRUN, IMPG2, ING3, ING5, IREB2, IRF1, IRF7, IRS4, ISOC1, ITGA2B, ITM2B, ITPKA, JAK2, JMJD6, KCTD15, KDM4A, KDM6A, KDM7A, KEL, KIAA0232, KIAA1671, KLF3, KLHL10, KLHL15, KLHL22, KLHL25, KMT2A, KMT2C, KMT2E, LARP1B, LAT2, LATS1, LDB1, LEFTY1, LIG4, LMLN, LMO2, LRP3, LRRC3C, LRRC58, LRRTM4, LSM6, LY75, LYZ, MACF1, MAFK, MAL, MAPK8IP1, MAST2, MBLAC2, MCUR1, MED26, METRN, MFSD12, MFSD2B, MGA, MINDY3, MKNK2, MKX, MLLT10, MMP17, MMS19, MOG, MORC4, MPHOSPH8, MPL, MPLKIP, MSL2, MSLN, MTCP1, MTMR3, MUC13, MXD1, MXI1, MYNN, NAPG, NCDN, NFAT5, NFATC3, NFE2L2, NFIL3, NHEJ1, NID1, NISCH, NLRC5, NOXRED1, NPAS2, NRBF2, NRF1, NRN1L, NSD1, NSD3, NUBP2, OASL, OBI1, ORMDL3, OSBPL8, OTUD1, P2RX3, P3H2, P3H3, PARD6A, PARP12, PARP9, PBX1, PCF11, PDGFRL, PDIK1L, PDXDC1, PER3, PGAP6, PHF3, PHIP, PHTF1, PIAS1, PIGQ, PIGS, PIM1, PITX3, PLA2G10, PLAG1, PLCB2, PLEKHA8, PLOD2, PLVAP, PLXNA2, PM20D2, POLD4, POLR1B, POP1, PRDM10, PRIMA1, PRKG1, PSMD9, PTBP2, PTCH1, PTGR2, PTPN2, PUM2, R3HDM2, R3HDM4, RABL2A, RAD9B, RAP1GAP2, RAPSN, RBBP6, RBIS, RBL2, RBM33, RBM41, RC3H1, RC3H2, RETREG3, REV1, RFESD, RFX7, RGS18, RGS5, RHAG, RHBDD1, RHCE, RHOC, RIPOR3, RLF, RMC1, RMND5A, RNF103, RNF213, RNF38, ROPN1L, RPRD2, RPUSD2, RSAD2, RSBN1L, RSRP1, RUBCN, RUNDC3A, RWDD2A, S100A12, S1PR4, SAMD9L, SCNN1A, SCNN1G, SEC16A, SELENOO, SEMA6B, SENP8, SERPINB1, SERPINB12, SETD1A, SH2B3, SH3BP4, SHLD3, SIRT1, SLC16A10, SLC25A16, SLC25A37, SLC25A38, SLC26A2, SLC43A2, SLC43A3, SLC46A3, SLC4A1, SLC60A2, SLC6A14, SLC7A3, SLC7A7, SLK, SLX9, SMAD6, SMCHD1, SMCR8, SNN, SOX6, SPACA9, SPDEF, SPEN, SPHK1, SPRTN, SRPX2, SRSF5, SSBP3, ST3GAL5, ST6GAL2, STAG2, STAT2, STK26, STX11, SULT6B1, SUOX, SUSD1, SUSD6, SYN3, SYNE3, SYNM, TAF4, TAL1, TANGO2, TAOK3, TAP1, TAP2, TAPBP, TAPBPL, TAS1R1, TBC1D19, TBCEL, TCF3, TEKTIP1, TESK2, TET1, TFDP3, TFRC, TIAM1, TIPARP, TMEM140, TMEM14C, TMEM161B, TMEM169, TMEM183A, TMEM184B, TMEM198, TMEM200B, TMOD4, TMPRSS5, TNFRSF10B, TNFRSF4, TNRC6B, TNRC6C, TPH1, TRAF3IP3, TRIM23, TRIM24, TRIM58, TRIM59, TSC1, TSC22D2, TSPO2, TSTD2, TTC8, TTL, TUBB1, TUT4, TXNDC9, TXNL4B, TXNRD1, TYW3, UBE2R2, UBR2, UBR5, UBXN7, UGGT2, UNG, UNK, USP48, VASH1, VCPIP1, VEZF1, VIL1, VIPR2, VPS25, VSIR, VWA3A, WASL, WBP4, WNK4, WNT8B, XAF1, XK, XRN1, YY2, ZBTB44, ZFC3H1, ZFYVE26, ZFYVE28, ZNF277, ZNF507, ZNFX1, ZZEF1
Column: mmc8.xlsx-RMC-Unnamed_2

Genes (91): ABCA9, ACTN4, ADAM19, ADAMTS17, ARVCF, ATP8B3, CCDC92, CEBPA, CEP192, CERS1, CLGN, CMIP, CNST, COTL1, CPXM2, CTSZ, CYTIP, DNAAF8, DNAJC6, DNASE1L3, DRAM1, EGR1, ESRRB, FAM107B, FAM20C, FBXL2, FBXO39, FES, FN1, GATD1, GDF11, GPR132, GZMM, HLCS, ICOSLG, INSRR, KNL1, LGMN, LNPK, LRP1, LVRN, MBTPS2, MIS12, MKNK1, MMS22L, MTG2, MYO1C, MYO1D, NTMT2, OTUD7A, PABPC4, PAPPA, PHETA1, PIMREG, PLEKHD1, PLIN2, PLPP5, PPFIBP2, PPM1H, PPP1R17, PPP2R3B, PTAFR, RAB19, RALGPS2, RASSF6, S100A16, SEMA3B, SH3KBP1, SH3YL1, SHANK2, SLC35E4, SLC40A1, SLC45A4, SLC66A3, SLC8B1, SPRED1, STK17A, STRIP2, TBX3, TEKT1, TERF1, TIMP2, TLCD1, TMPRSS7, TSPO, TUBA3E, UBASH3B, UNC80, WIPF1, WWC1, ZFP36L1
Column: mmc8.xlsx-RMC-Unnamed_3

Genes (491): ABCC9, ABLIM1, ABTB3, ACOT6, ACP2, ACTB, ACTC1, ACTN2, ACTR3B, ADAMDEC1, ADAMTSL1, ADGRV1, ADIPOQ, AFAP1L1, AFG1L, AGBL1, AGTPBP1, AHDC1, AIFM2, AK1, AKAP13, AKAP19, AKAP6, ALDH1L2, ALDOC, ALPK2, ALPK3, AMD1, ANGPT1, ANGPT4, ANK2, ANKDD1A, ANKRD50, ANXA6, AP3B2, APOBEC2, ARHGAP24, ARHGAP8, ARHGEF1, ARHGEF37, ARHGEF7, ARID5B, ARSJ, ASB12, ASB2, ASB9, ASTN2, ATCAY, ATP10D, ATP1A1, ATP2A2, B3GALT2, BAG2, BBS5, BCL2L13, BICD2, BID, BMERB1, BMP7, BZW2, C10orf71, C1QTNF7, C1orf167, C1orf198, C5AR1, C7, CACNA1C, CACNA2D1, CACNA2D2, CACNB2, CACNB4, CAMK1, CAMK1G, CAMK2D, CAMKK1, CAP2, CARD19, CASP9, CASTOR2, CCDC141, CCDC69, CCDC88B, CCL19, CCNI, CCSER2, CDC42EP3, CDH1, CDH2, CDK5RAP1, CDS1, CEP170B, CEP85L, CFAP70, CFH, CHCHD3, CIP2A, CITED2, CKB, CLCN5, CLIC5, CMTM7, CMYA5, CNKSR3, CNR1, COL15A1, COL19A1, CORO6, CPED1, CREB5, CRIP2, CRTAP, CRYAB, CXCL12, CYB5A, DACH2, DAPK2, DCBLD1, DENND2D, DERL3, DES, DHRS3, DIP2C, DKK2, DKK3, DLEC1, DLG2, DMBT1, DNAAF2, DNAJB5, DNM3, DOK2, DOK7, DPP4, DPT, DST, DTNA, DUSP26, DYNLL2, EAF2, EDNRA, EEF1A2, EFR3B, EGFLAM, ENOX1, ENTREP1, ENTREP2, EPB41L1, EPB41L3, EPHA5, EPM2A, ETV1, ETV7, EXOC3L4, EXOC6B, F2RL2, FAM181A, FAM181B, FBLN5, FBXO40, FEZ1, FGD6, FGF1, FGF10, FGF22, FHL2, FIGNL2, FILIP1, FOXO6, FRY, FXYD6, FYB1, FZD2, GALNT13, GATA5, GCNT4, GHDC, GIPR, GJA4, GJA8, GLYCTK, GNAO1, GPC2, GPC5, GPD1L, GRAMD4, GRB10, GRK3, GTF2IRD1, GUCY1A1, GUCY1B1, GYG2, H6PD, HACD1, HDAC9, HEBP1, HHATL, HOMER3, HSPA13, HSPB1, HSPB7, HSPB8, HTATIP2, IDH3A, IGF1R, IGFBP5, IGFBP7, IL1R2, IL20RA, IL2RA, IL33R, INKA2, IPO13, IRF8, ITGA7, ITGA9, JAM3, KCNJ8, KCNQ1, KIAA1210, KIF1B, KIF26A, KLHDC3, KLHL23, KLHL33, KLHL38, LAMA2, LAMB1, LAMB2, LAMB3, LAMC1, LARP6, LGALS3, LGALS8, LGI2, LIFR, LIMCH1, LMCD1, LMO7, LRRC20, LRRC46, LRRC75A, LTBP1, LYRM4, MACIR, MAN1B1, MAP7D1, MAST4, MATK, MCM6, ME3, MEIS1, MEIS2, MET, MGST2, MICAL2, MICAL3, MLF1, MORN3, MOV10, MOXD1, MST1R, MTHFD2L, MUSTN1, MYBPC3, MYH10, MYH15, MYH7, MYH7B, MYL3, MYL9, MYLK3, MYOCD, MYOM1, MYZAP, NADK, NALF2, NCAM1, NCKAP5, NDRG4, NEB, NEBL, NEGR1, NES, NEXN, NHERF1, NHS, NHSL1, NID2, NKX3-2, NLGN4X, NMRK2, NOXA1, NPM3, NPPA, NPY2R, NR2E1, NSMF, NUAK2, OBSCN, OLFM1, OTOS, OXCT1, PALLD, PAQR5, PARVB, PCDH7, PCSK2, PCTP, PDE3A, PDE4DIP, PDE5A, PDE7B, PDGFA, PDGFC, PDK1, PDLIM5, PDLIM7, PEX11G, PFKM, PGM5, PITPNM3, PKIA, PKP2, PLCL1, PLCL2, PLN, PLPP4, PLXNC1, PODXL2, POPDC2, PPM1E, PPM1K, PPM1L, PPP1R12B, PPP1R13B, PPP1R14C, PRKAA2, PRKAG3, PRKCH, PRKG2, PROB1, PRUNE2, PTN, PTPN14, PTPRJ, PTPRS, PYGB, RAB12, RAB20, RAB7B, RAI2, RASGEF1B, RASGRF1, RASSF8, RBFOX2, RBMS3, RBPMS2, RCAN2, REM1, RFFL, RGS6, RGS7BP, RHOJ, RHOQ, RILPL1, RIMS2, RNF150, RNF180, RNF207, RNF43, RNLS, ROBO3, RRAD, RRAGD, RTKN, RUNX1T1, RYR2, SBK1, SBSPON, SCN4B, SDR42E2, SEC61A1, SESN3, SFRP2, SGCB, SGCD, SHF, SHISA4, SHISA9, SKAP2, SLC12A5, SLC16A7, SLC17A5, SLC22A23, SLC22A3, SLC24A4, SLC25A12, SLC25A4, SLC26A5, SLC2A1, SLC2A9, SLC33A1, SLC35D1, SLC35H1, SLC39A11, SLC4A7, SLC5A9, SLC6A8, SLC8A1, SLC9B2, SMDT1, SMTN, SMTNL1, SMTNL2, SMYD2, SOBP, SORBS1, SPEG, SPINT1, SPP1, SPSB4, SRD5A2, SRL, SSPN, ST14, ST6GALNAC1, ST6GALNAC5, ST6GALNAC6, STAT4, STK32C, STYK1, SVIL, SVIP, SYNPO2, SYT1, TACC2, TAFA2, TAFA3, TAX1BP3, TBC1D4, TBX20, TBX6, TCF7, TEAD1, TEAD3, TEDC1, TENM2, TESK1, TESPA1, TF, TGM4, TMEM117, TMEM150B, TMEM52, TMEM65, TMEM74, TMOD1, TMOD2, TNNC1, TNNI3K, TPM4, TRAK1, TRANK1, TRIL, TRIM2, TRIM25, TRIM54, TRIM63, TRIO, TSNARE1, TTBK1, TTLL7, TTN, TWF1, TXN, UNC5A, USP28, USP54, VAV3, VCL, WDR62, WDR90, WNK2, XIRP1, ZCCHC24, ZDHHC12, ZDHHC2, ZDHHC4, ZMAT4, ZNF106, ZNF462
Column: mmc8.xlsx-RMC-Unnamed_4

Genes (195): ABCA1, ABHD12B, ACKR4, ACSL4, ACSS2, ACTA2, ACVR1C, ADAMTS3, ADGRA1, ADGRL3, ADTRP, ANKRD9, ANXA1, ANXA2, ANXA4, ANXA7, APPL2, ARHGEF11, ARHGEF26, ARID5A, ARTN, ATL1, B3GLCT, BARX2, C11orf87, C12orf75, C1QTNF1, CALM1, CAPN2, CCBE1, CCDC169, CDC42EP4, CDKN2C, CDS2, CENPV, CFTR, CHRD, CHSY1, CNN3, CNTN1, COBL, COBLL1, CREG2, CRTAC1, CSRP1, DACT2, DDHD2, DDR2, DGKQ, DHRSX, DNMBP, DPYSL2, DSG2, DUSP10, DUSP3, DUSP5, DUSP6, ECRG4, ENPP3, ERBB3, EVA1C, EXOC3L1, FABP4, FAM174B, FAM3C, FGFR2, FGL2, FHOD1, FLI1, FNBP1, FNBP1L, FNDC4, G0S2, GALNT17, GEMIN4, GLT1D1, GNAI1, GNAZ, GOLT1B, GPR50, GREM1, HAPLN3, HEBP2, HOPX, HPS4, HRH1, IGFBP2, ITIH5, KATNAL1, KCNK4, KHDRBS3, KIAA0040, KIF7, LDLRAD3, LFNG, LGI1, LMOD1, MB21D2, MBOAT2, MIDN, MMD, MSC, MTMR2, NAB1, NEDD9, NFASC, NMNAT1, NRARP, NTN1, OLFML2B, P4HA3, PCOLCE2, PDE8B, PGF, PHLDA2, PHTF2, PI16, PLAAT1, PLCD3, PLEKHN1, PLIN1, PLIN4, PLS3, PLXNA1, PNPLA2, PPARG, PPP1CC, PPP3CA, PRR5L, PRSS23, PRXL2A, PTGER3, PTPRF, RASL11A, RETSAT, RFTN1, RHOB, RIC8A, RNF19A, RPH3A, RSPO3, RTN4, S100A11, SACK1H, SAMD12, SDC1, SELENBP1, SEMA6D, SETD7, SGTB, SH3BGRL3, SH3GLB2, SHROOM2, SLC16A9, SLC1A2, SLC38A10, SLC8A3, SMOC1, SNTB1, SNX7, SOX18, SPRED2, SRGAP3, SSTR2, STARD8, STK39, STUM, SULF2, SULT4A1, SWAP70, SYBU, TBC1D9, TBX2, TDP2, TESC, TEX2, THY1, TLCD3A, TMCC2, TMEM119, TPM1, TRPV2, TUB, UACA, UNC5B, USP12, UST, VCAM1, VIM, WDR86, WNT5A, YAP1, ZC3H12C, ZFPM1, ZYX
Column: mmc8.xlsx-RMC-Unnamed_5

Genes (179): ACOD1, ADAM8, ADAP2, ADGRG3, ADGRG5, ALOX5, ALOX5AP, ARHGAP15, ARHGAP45, ART1, ASS1, ATP2B2, BCO1, BLK, BTK, C1QA, C1QB, C1QC, CALHM6, CARD11, CCL5, CCR2, CCR5, CCR6, CCR8, CD14, CD180, CD1B, CD1C, CD244, CD28, CD300LG, CD3D, CD3E, CD4, CD44, CD48, CD5, CD7, CD79B, CD83, CD86, CD8A, CD8B2, CEP85, CRTAM, CSF1R, CSF2RA, CSF2RB, CSF3R, CST7, CTLA4, CTSS, CX3CR1, CYBB, CYSLTR2, CYTH4, DHRS11, DNASE2B, DPF3, DTX1, EVI2A, FCER1G, FMNL1, FUT6, FUT7, GLIPR1, GMIP, GNLY, GNRH1, GPR171, GPR174, GPR34, GPR65, GRAP2, GZMA, GZMK, HAVCR1, HCLS1, HLA-DMA, HPCAL1, HRH2, ICOS, IFI30, IGSF1, IGSF6, IKBKE, IKZF1, IKZF3, IL21R, IL2RG, INPP5D, INPPL1, IRF5, ITGAD, ITGB2, ITK, JAML, LACC1, LAPTM5, LBH, LCP1, LCP2, LPAR5, LRG1, LY86, LY96, LYN, MPEG1, MYBPHL, MYO1F, MYO1G, NCF2, NCF4, NCKAP1L, NEFH, NOCT, NUGGC, NXNL2, OAT, OMG, OSBPL3, OSBPL6, P2RY6, P2RY8, PDCD1, PDP1, PIK3R5, PINLYP, PLAU, PRF1, PRR5, PSTPIP1, PSTPIP2, PTK2B, PTPN6, PTPN7, PTPRC, PYGO1, RAB37, RAC2, RASGEF1C, RASSF2, RASSF5, RGS19, RHOG, RNASE6, RTN4IP1, RUFY4, RYR3, SAMSN1, SASH3, SH2D1B, SH2D2A, SLA, SLAMF1, SLC2A6, SLC46A2, SOCS3, SOX8, SPI1, SYK, SYNGR3, TARP, TASL, TBX21, THEMIS2, TLR2, TLR4, TLR7, TMEM156, TMEM268, TNFRSF18, TRAT1, UBASH3A, XCL1, ZAP70, ZBTB42, ZP1
Column: mmc8.xlsx-RMC-Unnamed_6

Genes (28): ADAT1, AMIGO3, BAG3, CFAP45, CHORDC1, CREM, DHX58, DNAJA4, DNAJB1, DNAJB4, DPH2, HSP90AA1, HSPA2, HSPA4, HSPA4L, HSPA8, HSPB9, HSPH1, KAT2A, MAP10, MCM9, P2RY12, SERINC4, SKIC8, SLC38A2, SNAI1, SSTR3, VSIG1
Column: mmc8.xlsx-RMC-Unnamed_7

Paper: PMC11910141 (part 3 of 5)
